Paper: PMC4404213
Gene lists read by software from the paper's tables and supplementary files (Rummagene). Names were converted to human gene symbols, whatever the organism studied; row order is not kept.

Column: v1.xml-Table_3-Up-Regulated_in_AMD_retina
Genes (11): APOC1 APOE B3GLCT C3 C4B CFI DDR1 GTF2H4 MCUB VEGFA WHR1
